Source: Rummagene, which extracts columns of genes from supplementary tables. Genes are given as human symbols even where the study used another organism, and not in the table's order.

Genes (30): ACVR1B, ACVR2A, AJUBA, AKT1, APC, AR, ARHGAP35, ARID1A, ARID5B, ASXL1, ATM, ATR, ATRX, AXIN2, B4GALT3, BAP1, BRAF, BRCA1, BRCA2, CBFB, CCND1, CDH1, CDK12, CDKN1A, CDKN1B, CDKN2A, CDKN2C, CEBPA, CHEK2, CTCF
Column: Data_Sheet_1.xlsx-Table_S1-Unnamed_1
Caption: than those who did not (P < 0.001; Figures 3A,B and Supplementary Tables S2, **S5**)  Recurrence free survival and overall survival for all patients  Click here for additional data file

Genes (31): CTNNB1, DNMT3A, EGFR, EGR3, EIF4A2, ELF3, EP300, EPHA3, EPHB6, EPPK1, ERBB4, ERCC2, EZH2, FBXW7, FGFR2, FGFR3, FLT3, FOXA1, FOXA2, GATA3, H1-2, H2BC5, H3-5, HGF, IDH1, IDH2, KDM5C, KDM6A, KEAP1, KIT, KRAS
Column: Data_Sheet_1.xlsx-Table_S1-Unnamed_2
Caption: than those who did not (P < 0.001; Figures 3A,B and Supplementary Tables S2, **S5**)  Recurrence free survival and overall survival for all patients  Click here for additional data file

Genes (29): KMT2B, KMT2C, KMT2D, LIFR, LRRK2, MAP2K4, MAP3K1, MAPK8IP1, MECOM, MTOR, NAV3, NCOR1, NF1, NFE2L2, NFE2L3, NOTCH1, NPM1, NRAS, NSD1, PBRM1, PCBP1, PDGFRA, PHF6, PIK3CA, PIK3CG, PIK3R1, POLQ, PPP2R1A, PRX
Column: Data_Sheet_1.xlsx-Table_S1-Unnamed_3
Caption: than those who did not (P < 0.001; Figures 3A,B and Supplementary Tables S2, **S5**)  Recurrence free survival and overall survival for all patients  Click here for additional data file

Genes (31): PTEN, PTPN11, RAD21, RB1, RPL22, RPL5, RUNX1, SETBP1, SETD2, SF3B1, SIN3A, SMAD2, SMAD4, SMC1A, SMC3, SOX17, SOX9, SPOP, STAG2, STK11, TAF1, TBL1XR1, TBX3, TET2, TGFBR2, TLR4, TP53, TSHZ2, TSHZ3, U2AF1, USP9X
Column: Data_Sheet_1.xlsx-Table_S1-Unnamed_4
Caption: than those who did not (P < 0.001; Figures 3A,B and Supplementary Tables S2, **S5**)  Recurrence free survival and overall survival for all patients  Click here for additional data file

Genes (16): CDKN2A, DNMT3A, EGFR, EP300, ERBB4, FBXW7, KEAP1, KRAS, NAV3, NFE2L2, NOTCH1, PIK3CA, RPL5, RUNX1, SETD2, TP53
Column: Data_Sheet_1.xlsx-Table_S2-Unnamed_4
Caption: than those who did not (P < 0.001; Figures 3A,B and Supplementary Tables S2, **S5**)  Recurrence free survival and overall survival for all patients  Click here for additional data file

Genes (8): APC, CDKN2A, KEAP1, NFE2L2, NOTCH1, PIK3CA, STK11, TP53
Column: Data_Sheet_1.xlsx-Table_S2-Unnamed_6
Caption: than those who did not (P < 0.001; Figures 3A,B and Supplementary Tables S2, **S5**)  Recurrence free survival and overall survival for all patients  Click here for additional data file

Genes (36): APC, ASXL1, ATM, ATR, ATRX, CDKN2A, CTNNB1, DNMT3A, EGFR, EP300, EPHA3, ERBB4, FBXW7, H1-2, KDM6A, KEAP1, KMT2B, KMT2D, KRAS, LRRK2, MTOR, NAV3, NFE2L2, NOTCH1, PIK3CA, POLQ, PRX, PTEN, RPL5, RUNX1, SETBP1, SETD2, SF3B1, STK11, TP53, USP9X
Column: Data_Sheet_1.xlsx-Table_S4-Unnamed_2
Caption: than those who did not (P < 0.001; Figures 3A,B and Supplementary Tables S2, **S5**)  Recurrence free survival and overall survival for all patients  Click here for additional data file

Paper: PMC7523087
